Source: Rummagene, which extracts columns of genes from supplementary tables. Genes are given as human symbols even where the study used another organism, and not in the table's order.

Genes (301): PLG, GAPDH, PIK3CB, MAP2K1, FTO, HK2, EGLN1, CYP3A4, CCNB1, GSK3B, GSR, APEX1, PRKAB1, MAPK3, PTPN22, CTSL, HTR6, IL2, ITGB6, ADRA1A, TTR, IGFBP3, ITGAV, PSEN2, ADAM17, PDGFRA, RAF1, IKBKG, OGT, LDHA, PDPK1, S1PR1, PGF, CASP8, ITGAL, F3, CYP1A1, AKT2, NR1H2, PTPRC, PIK3CA, PLA2G6, SLC1A2, SERPINE1, PDK1, HMGCR, RELA, VCAM1, XDH, TYMP, XBP1, GAA, MMP1, LGALS3, EP300, CDC42, PRF1, CHEK2, EPHB4, NRAS, PPP2CA, ITGB1, MAPT, AR, GBA1, PFKFB3, PRKCB, DNMT3B, MCL1, RPS6KB1, HSPA5, CCNA2, GRB2, RAC1, MAP2, CHEK1, PI4KA, ALOX5, HPSE, PPARG, NOS1, HSP90AA1, FYN, CCR5, CASP7, DRD2, PARP1, PABPC1, ITGB2, GRK5, SI, PLK1, SIRT2, CASP6, PSEN1, TOP1, CHUK, CXCL8, RARA, VCP, HRH2, PRKCE, EGFR, BACE1, CDK4, PRKCG, MAPK14, TGM2, SLC37A4, TP53, MAOB, PIM1, CTSK, ROCK1, NTRK1, EIF2AK2, FBP1, SLC6A4, MAPK10, APP, RAD51, LGALS1, MAPK1, BMPR2, PIK3R1, BRAF, MAPK8, FUCA1, ITGB5, STAT3, TLR9, ROCK2, PRKCA, GRIK2, CDK5, CCR6, MAPK9, HSPA8, MET, NR3C2, SIRT3, BCHE, TH, MPO, ITGA5, ERN1, JAK1, KDM4C, CNR1, HTR2B, PPARA, ATP1A1, BRD4, PCNA, SLC6A3, HDAC5, ECE1, BCL2, CREBBP, ITGB3, GYS1, KIT, ITGA2B, JAK2, PRKDC, MAPKAPK2, ESR1, ALDH2, NOS2, CDK1, AOC3, TERT, ATP4A, TRPC6, P2RX7, EZH2, KMT2A, PLAU, MYLK, XPO1, TBK1, PTGS2, TOP2A, HDAC4, TUBB3, MMP14, SRC, HDAC3, CASP2, PDE4B, SCD, SIRT1, FGFR1, HDAC2, LRRK2, PRKACA, CPT1A, GRK2, MIF, TLR4, MAOA, TYR, TSPO, ADAMTS4, HIF1A, TGFBR1, CFTR, TGFBR2, HTR1A, SIGMAR1, KDR, ADRB2, INSR, NR4A1, GRIA1, MDM2, ACHE, CSNK2A2, CAPN1, KDM4A, PTGS1, PTPA, PIK3CG, DNMT1, PRKCQ, F2R, MMP3, COMT, NFE2L2, FGF1, CDK9, ACE, ADORA2A, IGF1R, JUN, HDAC6, ICAM1, RET, NOX4, ITGA3, DRD3, ACE2, FLT3, BCL2L1, MTOR, SLC16A1, EHMT2, ITGB7, STAT1, BMP4, FGF2, TNF, ACP1, SETDB1, MME, ABL1, SLC2A1, CCND1, TDP1, ITGA4, CSNK2A1, ERBB2, GLI1, IKBKB, HTR2A, CYP2D6, FLT1, CASP1, CA3, HDAC7, AURKA, ADA, PTK2, PRKCD, NGFR, CASP3, CTNNB1, SLC1A3, ESR2, TRPC3, HRAS, VEGFA, PDGFRB, MMP13, ABCB1, FEN1, ALB, MAP3K7, PLA2G4A, CTSB, PIN1, EPHB2, SNCA, HDAC1, KDM1A, HDAC8, MMP9, NR3C1, EPHA3, IKBKE, GRIA4
Column: datasheet3.xlsx-Sheet1-MMP2
Caption: Click here for additional data file

Genes (798): PTGS2, ADORA2A, ACVR1, GRK6, ATP4B, TGFBR1, FUT4, HDAC4, SRD5A2, PTPRA, PHLPP2, MME, PLA2G10, PDPK1, CCR6, MCHR1, F2, KDM2A, PPARA, ACVRL1, GAPDH, KDM4A, CACNA2D1, ABL1, MAOA, SELP, CA14, BCL2, FAP, CPB2, SLC2A1, CCNB2, MARK1, TRPM8, GABBR2, CTRB1, RELA, FGFR3, EPHB4, GRK1, HPSE, GNPAT, NR3C1, GRM1, MMP13, MMP9, CYP2C19, ALOX12, PPM1B, FGF2, PDE4D, CASP2, CCNB1, ADRA2C, PLA2G2D, MVD, PDGFRB, ANPEP, CYP3A4, MMP16, VEGFA, HDAC3, SLC6A12, SLC6A1, ALDH2, PLK1, HCAR2, PIK3CD, EPHA2, BCL2L1, GRM2, AHR, GRK2, CDK3, HTR1D, NR3C2, GABBR1, ATIC, OPRM1, SLC1A2, TREH, EPHA7, TYMS, CASP3, BMPR2, ALOX15, RAF1, STAT6, PIN1, CA7, DNM1, GRM3, SSTR5, CCNE1, CLK2, ACHE, ADK, ITGB3, OAT, TNNT2, HTR7, LGALS3, GART, ADORA3, CSF1R, TUBB1, KARS1, SLC6A2, ENPEP, PRKCE, TSPO, FYN, NRAS, TNF, HSD17B2, FDFT1, LIMK1, FEN1, ROCK2, RAPGEF4, IKBKG, CA1, C3AR1, GSR, GBA1, SLC9A1, DOT1L, PADI4, IGF1R, XDH, HSD17B3, ITGB7, CNR1, NR4A1, NRP1, GCGR, ADAMTS5, CLK4, EPHA3, MIF, ADAMTS4, SIGMAR1, P2RX7, S1PR1, KCNK2, OPRK1, ITGA5, PTPRCAP, CA6, TAAR1, EPHA1, MAPK8, CNR2, LARS1, ACE2, CYP1A2, CTSL, LCK, FABP4, UPP1, HK2, PRKAB1, GRK5, EPHB1, RXRA, ITGB6, SRD5A1, EGFR, CPB1, CDK8, CCR1, GSTM2, FASN, NOX4, AKR1C3, PTK2B, PYGL, CPT1A, ADRA2A, SELL, TAS2R31, SLC5A2, SCN4A, CYP2C9, CLK1, S1PR2, RAC1, MKNK2, OGT, FBP1, KLK2, NOS1, GYS1, CSNK2A1, AKT2, JAK1, AHCY, XPO1, GPR55, SSTR2, PRKDC, CA9, TERT, TPMT, APEX1, NMUR2, RPS27, CPN1, ADCY1, ESR1, PRSS3, CCNT1, DCK, FFAR4, GPBAR1, KDM4E, HDAC2, SSTR3, CD22, KCNH2, FLT4, LDHA, ALK, DNMT1, REN, CLK3, KDM5B, GSTM1, TMPRSS15, CHRNB4, PREP, EDNRB, KDM4C, EGLN1, CHRM3, PLAU, NEK2, ALDH5A1, CPA1, P2RY1, F3, APP, TOP2A, CBR1, LAP3, ZAP70, PADI3, GPR17, MAP2K1, KDM1A, BACE1, NR1H2, ESR2, GABRB2, AMD1, CYP11B1, GABRG2, STAT3, PDE4B, RPS6KA3, LGALS7, HDAC8, KIT, ITK, PGK1, AMPD2, CHRNA7, PTAFR, PLK3, POLA1, CFTR, EDNRA, BMP4, SETDB1, BMPR1A, CTSS, TPSAB1, PGR, PTGER1, ASAH1, HK1, MAPT, AKR1C2, STS, TGM2, CDK5R1, KCNA5, CHRM4, PPP2CA, HEXB, HPGD, ADRB3, S1PR5, PTGER3, CA2, SUV39H1, PIM2, MAP4K4, CPA3, GABRA1, LDHB, GRM5, MELK, BRAF, DTYMK, TTK, DRD3, SLC1A3, SHBG, NR1H3, PADI2, IARS1, GLB1, ACLY, ADA, CREBBP, PTPA, SMYD2, SLC16A1, CDA, MPO, ENGASE, QPCT, CHRM1, ITGB2, CHRM2, CALCRL, MMP10, DYRK1A, CCNB3, MMP3, EIF4A1, ICAM1, GABRA2, CXCL8, MAPK9, TRPV1, CDC42, PAK4, CHUK, PTGES, MAPKAPK2, CES1, EHMT2, RXRB, MET, RXRG, CARM1, EPHA6, NGFR, THRA, FFAR1, SLC28A2, SLC37A4, FUT7, GPR35, SCN9A, DHFR, SIRT2, ERAP1, GRM4, MAOB, ITGB1, CTSC, PFKFB3, PIK3CA, PARP10, MTAP, MMP14, TEK, ABCB1, CCR8, AKR1C4, PLA2G1B, ADRA1B, MMP2, PDGFRA, ITGAL, CDK2, MMP1, JUN, PLA2G6, FLT1, PSEN2, MGAM, CHRM5, HCRTR2, RORC, PI4KA, ITGA2B, ITGA3, CYP26B1, BCHE, TDP1, TK1, PLK4, KLK1, TOP1, IMPDH1, HTR3A, WEE1, PABPC1, CD38, BRD4, BTK, MAP3K7, ADAM17, COMT, TP53, UBA2, AKR1B10, SNCA, CDC25B, CTSB, ERAP2, MMP7, DRD5, FAAH, CYP17A1, ALDH3A1, PTGS1, ITGB5, LRRK2, HMGCR, PTGFR, CDC7, GRIK1, ABCC1, CTNNB1, PRKCG, HRAS, PRKCD, AURKB, CHRNA4, CDC25A, SLC5A11, DRD2, HTR2A, TBXAS1, ATP1A1, BCAT2, SCD, DPP4, EPHB6, NCSTN, HTR2B, HTR1E, PI4KB, NQO2, CYP1A1, DPP7, HRH2, TACR1, LGALS1, PARP2, AGPAT2, MTNR1A, DNMT3B, IKBKB, HEXA, EPHX1, TBXA2R, SERPINE1, CASP6, TTL, SLC5A1, FPR2, PRF1, TNNI3, VCP, HDAC7, LYPLA2, LIG1, FOLH1, CYP2A6, GRIA1, PTPRC, CYP2D6, MGMT, F2RL1, TRPA1, TMPRSS11D, KDR, P2RX3, GABRR1, DYRK1B, IRAK4, CYP19A1, CDK9, BMP1, S1PR4, PGF, MAPK10, MAP2, SRC, POLB, ACP1, CCNA1, EZH2, INSR, P4HTM, EPHB2, ADRA1A, GRM6, ITGAV, HTR5A, DUSP3, STAT1, LIMK2, PPM1A, PTPN22, GPR84, SLC15A1, CA3, PLAA, CTSV, IKBKE, TRPC6, CCNA2, PTGER4, MST1R, DBF4, ADORA2B, PTPN2, EHMT1, PGD, EPHB3, PYGM, PIK3CB, ABCG2, PTGDR2, NOS2, KDM3A, MAPK3, METAP2, F7, MGLL, TNNC1, HSP90AB1, GLI1, EIF4H, CSNK2A2, PPP2R5A, AKR1B1, PSEN1, NAAA, AKR1C1, PIK3CG, ADRA1D, MC1R, ITGA4, AGTR2, FGF1, CCNC, AMY2A, APH1A, LYN, PPARG, CASP7, BCL2A1, CTSF, PLA2G4A, KDM5C, APH1B, FUCA1, AMY1A, MYLK, VARS1, NPC1L1, DAO, GRIK2, PTK2, YARS1, SLC29A1, PLG, SELE, PPP1CC, NEU2, ERBB2, ADRA2B, CDK1, AHCYL1, PLA2G4B, LTA4H, NEU3, PIM3, SLC18A2, CES2, CYP11B2, EPHA4, MAPK13, RAD51, TBK1, THRB, ELANE, PPP5C, AOC3, HSPA8, MCL1, EPHX2, PEPD, F10, CCKBR, CA5A, GHSR, CRHR1, DRD4, ATR, PDE1B, IMPDH2, SLC6A3, PSENEN, GSK3B, GRB2, GABRB3, PRKCQ, GLO1, GSTP1, GABRA3, HTR6, VDR, SLC6A4, F9, RNPEP, IDO1, CFD, TGFBR2, PCNA, SI, PIM1, NFE2L2, OGA, NEU4, ERCC5, KMT2A, TYMP, ADORA1, HDAC1, PLA2G5, GCK, PTPN1, SYK, EP300, DDAH1, ADRB1, ALOX5, SSTR4, HDAC6, IL2, AURKA, MAPK14, ADRB2, BMPR1B, DRD1, ALB, SLC7A5, PDE9A, HSD11B2, LYPLA1, EZH1, PPIA, HRH4, GAA, TRPV3, CTBP2, CHRNA3, HSPA5, FGFR1, CXCR2, PDK1, CTSK, HPRT1, GRIK3, F2R, PDE10A, GRK3, CHRNB2, LGALS9, PLA2G2A, ERN1, SLC28A3, PRKCA, XBP1, CDK4, KMO, PARP1, CAPN1, FLT3, TYR, HTR4, PRKACA, MAP3K9, MKNK1, CTRC, INMT, CASP1, AR, KYNU, RET, PRSS1, RPS6KB1, PTPRB, RARG, CA12, MAP3K8, CA4, ROCK1, RARB, ST3GAL1, TH, PNP, ALOX5AP, JAK3, NADK, VCAM1, CTSH, RARA, GLRA2, CAD, CYP1B1, KDM4B, KIF11, TLR9, SLC5A4, MMP12, AMPD3, FABP3, PRKCH, CHEK1, GLRA1, EIF2AK2, DHODH, ALPL, MANBA, CA13, RBP4, S1PR3, NCOR2, SSTR1, CCR3, FTO, PIK3R1, SIRT3, DDO, SQLE, TRPC3, PADI1, EPHA8, AXL, TUBB3, DYRK2, CHEK2, PDE5A, HSD17B1, NTRK1, HSD11B1, MDM2, SAE1, PRKCB, PTGER2, ATP4A, EPHA5, HSP90AA1, TLR4, SLC13A5, NAALAD2, GABRA5, SIRT1, JAK2, HTR2C, HTR1A, IGFBP3, KDM6B, LIPG, MAPK1, CA5B, CEL, CDK5, MTOR, CCR5, CMA1, CYP26A1, MMP8, ECE1, MAG, KDM4D, AGTR1, TTR, ACE, PLK2, HIF1A, CASP8, HDAC5, CCND1, GRIA4, PRMT1, HTR1B, ST3GAL3
Column: datasheet1.xlsx-Sheet1-ABAT
Caption: Click here for additional data file

Genes (1719): MAP2K5, VDAC1, CTLA4, NDUFS3, IFNB1, HLA-DRB1, POLRMT, DSP, HIPK2, DMPK, LDLR, RPL15, PRNP, PITX1, PABPN1, AIFM1, MTMR14, PIK3CB, NACA, MLH3, CYP2E1, FGFR1, ABCD3, ITGA7, VPS13A, ATG2B, CETP, ERBB4, COPS5, FAS, ANGPT1, DNAJC7, UBQLN2, TCIRG1, DDX3X, CAMK2G, DIRAS3, MTCL2, TECPR1, PPA2, RAB11A, IFT57, CPT1A, OLR1, ADA, GRK2, KIF1B, YAP1, TUBA1A, LPP, MAPK11, CRP, SERPINF1, ADRB2, UTRN, FTH1, ITGB5, UTS2, PSMD12, BNIP3L, SPECC1L, PEX3, MAP1LC3B, MAP3K14, SRSF3, PGF, WDR6, TIA1, KCNIP3, CERS1, PTPN11, TUBA1C, PSMC6, PDGFA, GNAQ, PROM1, PPP3CA, NDUFS2, NDRG2, GNLY, IK, RRAS, CSNK2A1, EIF2B3, DYNC2LI1, ATM, VMA22, TGM2, WIPI1, ALOX5, ATP4A, CDK4, CTNNA3, MYBPH, ITGB2, DDX6, ERCC8, CNR1, MAP3K12, PRKCG, TP53INP1, YWHAE, ITGB4, BIN1, MAP2K4, KLF5, DNAJA3, FTO, GNB3, PLD2, VLDLR, HCFC1, GAA, RNF41, FLNC, NR4A1, EPPK1, UGCG, FTL, RICTOR, MPV17, HEXIM1, PIK3CG, SCN1A, SLC6A4, TIMP2, COX5A, DNMT3B, CAPN2, PTGS2, WT1, PTPN13, MAPK9, NRBF2, TANK, ATG9A, SIN3A, FXR1, ITGA5, TP53BP1, EZH2, MLX, TNFAIP3, TERT, MRAS, ZKSCAN3, RIGI, KCNH7, CUL3, CNTF, ERBB2, MAP4, PDE3A, CALM3, ATXN10, MT3, GZMB, KRIT1, DBN1, NMT1, CACNA1G, RBX1, IL2RA, MT2A, RASA2, SHC1, RAB7B, UCP2, NOTCH3, WASHC5, GJB2, SMCR8, MTM1, RECQL4, GAPDH, NOL3, TRIM50, AFG3L2, GPX4, AGO2, PHOX2B, TOP2A, PAX3, MAP2K7, OPTN, DKK1, S1PR1, AR, IL18, TRIM32, GSR, TLR9, STX17, STAT1, EIF4E, NTRK1, LPL, SLC2A1, JUNB, PSMA5, PAWR, BMX, HSD17B4, MSH6, ITGAX, RASA1, CCL26, GRK5, TNFRSF11B, UVRAG, XRCC5, DCN, TUBB3, PARP1, BAX, NSF, IL6ST, PI4KA, IL1A, RYR1, UCN, BSN, ACE2, HLA-DRA, TKT, NEFL, CYC1, PAGR1, TRIO, SLC1A3, SLC25A5, PTK2, KMT2A, JAK2, DNAAF3, MYBPC3, SETDB1, HTR6, FANCF, CCN2, PTCH1, DES, IRS4, ENPP1, MAPK7, PLEK, BSG, SOCS1, PPP1R12A, SLC16A1, ADNP, FOXE3, UBE2I, PLCB4, SOX17, MAP3K5, CDKN1A, HLA-DQB1, HRH2, LDHA, TF, NDRG4, PNKD, TOMM40, C1R, SLC2A4, CSF1, ACTN1, PIGV, YWHAZ, USP9X, RAB23, KIDINS220, SCN10A, GNAO1, RARA, DEPP1, PCSK9, TIMP3, PRKD1, ATG12, PEX2, SRSF2, CCL3, MAPK14, POLR2A, CFH, PDLIM5, DRAM1, LYST, GRP, GFAP, HSPA4, EPHA3, HMGA1, MAP1LC3A, GJA8, PDLIM3, FGF1, GLI2, PCLAF, PRKAG1, NAA10, IL3, NGF, TSC1, RAB4B, SESN2, ZMPSTE24, HDAC7, RHOA, SYP, TOMM22, CRY1, SLC4A1, TXN, PTPRC, ID2, PPARA, SEC24C, SPTBN1, MBNL1, PLCG1, CAPNS1, NOD1, POLG, CD34, HRAS, NTF3, MT-ND4, ELAVL1, HLA-DQA1, GCN1, ANXA6, RIT1, TJP1, HSPA14, RAB8B, LCN2, ANK3, ATP2A2, LRP1, RCAN1, TMPO, ACTN4, SLC25A3, SYNPO2, ACVR2B, UQCRC2, DRC4, GLP1R, IRGM, NNT, DLL1, STUB1, PRKAA2, AOC3, TUBB2B, RGS19, TCTN2, PIK3R4, RPS3A, EGR1, LRP5, FN1, CCL5, A2M, EPM2A, TXNIP, HAMP, CASP9, USP8, RPS27A, DRD2, ITGAE, ADM, S100A8, CFLAR, ITGB3, TBC1D14, CAV3, WAC, GUSB, ITGA4, DAB2, IFIH1, KAT2B, CDKN2A, HCRT, PSMD4, CANX, SLC25A11, DRD3, FOXK1, ROCK1, NQO1, TTBK1, IL7R, ARL3, HFE, SLC8A1, CSPG5, BIRC6, BCLAF1, PLEKHM2, DYSF, PRODH, SLC5A5, DNM2, RAB40AL, SETD2, SREBF2, MAX, RAB4A, HMGCR, NTRK2, PDGFB, HSPA8, RHOG, IRF7, CACNA2D3, LGALS8, PDE6B, CD4, TBC1D17, ATG16L2, PI3, ARRB2, SHOC2, FOXO1, TARS1, SFTPC, GLUL, SBF2, MEFV, PIK3R2, ACP1, NOS3, REST, LARP7, TMEM150B, PHB2, ERCC1, RNF166, MME, ECE1, HK2, FZD9, CEP290, MST1, PRKCD, VMA21, PRKN, TUBB, VAMP8, KHDRBS1, KL, ATXN7, GAL, NEDD4L, XRCC3, NOS1AP, RHEB, NLRP3, NF1, CCL2, CBL, TBCK, USP13, HOXA1, LEMD3, CCT3, F3, PLA2G4A, CCNB1, CLTC, ITGB7, SACS, HLA-DPA1, POU2F1, HDAC8, ITGA2, DRAM2, XDH, EBP, PIAS4, SOD2, HDAC1, FIG4, HDAC9, GOLGA2, UQCRFS1, ACTA1, YWHAB, GALC, WASHC1, BLTP1, IKBKE, PCNA, MAP2K3, VCL, LAMP2, FCGR3A, ULK2, PRKCQ, ANXA7, USP10, INHBA, HSPA1A, RAB5A, FLT3, ATP1B1, RTN4, ULK1, ADAMTS4, LTBP1, PEBP1, OGDH, LAMP1, FGF21, ANXA1, TLR3, LMNA, GPC4, DDIT4, IL1R1, CTSD, VAC14, UBE3A, EGFR, EGLN1, RPS6KB1, FBXO32, TNFRSF10B, ITGA10, ATP5F1A, HUWE1, RAB33A, MAP2K2, HAAO, MPO, MEF2D, LMNB2, RBM10, ACADM, ALB, MBD5, TGFBR2, ADIPOQ, MAP2, EIF2AK2, USP7, BDKRB2, PPP2R5D, CTSA, PLN, LRSAM1, DAPK2, BLZF1, NIPBL, YWHAG, CALR, IKBKG, DHCR7, CASR, GANAB, HAVCR1, KCND3, HNRNPK, MKS1, SCD, SIRT3, TDP1, MAOA, THOC6, PDGFRA, CIB1, CEP55, IL1RN, CCNA2, HSPA5, CXCL10, WDR37, CDKN1B, BUB3, YWHAH, ACE, MEF2A, CALM1, ATAD3A, PANK4, KATNIP, PRKCB, OBSCN, FURIN, LRP6, HGF, CDC45, DNMT1, ATG4D, ATP5PD, MED12, KDM4A, PTBP1, BIRC2, DICER1, HDAC10, MSTN, GNAI2, RPS17, RNF146, SF3B4, HDAC2, RAB8A, COL1A2, XIAP, PALB2, PSEN1, GDNF, BNIP1, TAX1BP1, MUC5AC, SERPINA1, FUS, ITPR2, TCAP, IL6, MAPK1, IRF1, AKT3, SLC25A6, AGK, CACNA1C, CEBPB, PLK1, PLCD1, VPS29, REEP5, UBE2D3, VIM, RAB6A, KCNQ1, NCOA7, THBS2, NR3C1, XRCC6, ARSH, RAP1A, TAOK3, PNPLA2, CHEK1, PLA2G6, TGFBR1, APOE, H2AC18, EHMT2, LIF, FANCM, BIRC5, SERPINE1, PLAT, PROX1, CRYAB, PPARGC1A, HDAC3, TLR2, FLCN, ITGB8, NPC2, NUPR1, ACADS, NOP2, BRCA1, KCNK3, SEC31A, PITRM1, GNB2, COX6C, CD5L, CSNK1A1, DUOX1, DNAJB6, PXN, TRIM37, H2AX, UNC5C, STRADA, NDUFS4, SDHD, RAB39B, PLAU, TBC1D5, TUBA8, MTMR3, GGT1, TPM3, SPI1, FGF14, WDR41, ADCY3, NPR1, IL17A, TAB2, MSH2, C9orf72, UPF1, NDE1, SMAD7, MYPN, CYP46A1, HMGB1, IKBKB, SAA1, MYH6, UPF3B, WAS, GRIA2, PIK3C3, UBTF, XPA, GATA4, RPTOR, VPS26A, FOXO3, TPM4, SMN1, ERCC4, APOA1, SNAP29, PSMC4, SOD1, PGM1, ETS1, LETM1, FCGR2A, SMARCE1, AGRN, RASSF1, NOS2, FANCA, NLRP1, CD44, IRF3, P2RX7, CISD2, ITPR1, NTRK3, MMP3, HSPB8, PSMA6, SUMO1, PPP1R13L, RAF1, ENDOG, CSRP3, PRKDC, DAPK1, TFAM, EPRS1, WDR26, SMARCD1, GTF2I, CLU, SLC22A5, VMP1, AP1G2, ATP6V0A2, SERPINA3, EPHB4, HSPD1, VMA12, CREB3, HMGA2, XPO1, NONO, KITLG, FCGR3B, AKT1S1, MATR3, NFKBIA, PNKP, RYR3, MYL9, SNAP25, IRF6, ITGB6, SPG7, BID, CPQ, FBXW7, DNM1L, CANT1, CLN3, HJV, RNASEL, ATG7, MAPT, MAPK12, DBH, MYH11, HTRA2, GPX1, GNAI3, GRB2, F2R, U2AF1, TRIM63, PON1, ATG4B, TOP1, AQP4, EIF2AK4, EP300, FANCL, NLRX1, FXYD2, FOS, PKP1, SLC2A3, CD274, GYG1, ITGAL, PEX5, USP36, SLC40A1, BAG3, PRMT5, AURKA, VPS33B, ARSB, MT-ND1, PTP4A3, RAD51, RAB12, IMMT, BANF1, RPS2, WDTC1, CAST, PRF1, IRAK1, MYC, EGLN3, CRKL, PLG, ZC3H12A, SMARCC2, SMAD1, TTR, NCOR1, CALB2, CHERP, INSR, GML, TP53BP2, ULK3, EIF5, BBC3, ID3, TYMP, GRIA4, RETREG1, PDHA1, TP73, TNFRSF1B, LRPPRC, CHAT, ATP5F1E, EIF2AK3, SQSTM1, ITPR3, E2F1, RUNX1, SFN, FANCG, BLOC1S1, IL1B, HIP1, PDE4B, PPP3R1, CXCL9, DLG3, HTT, USP14, ATP13A2, MYO6, PVALB, ATG101, AMBRA1, COL2A1, GSTO1, CST3, CHKA, GH1, UCHL1, SMC3, TNFSF10, NRG1, STAT3, RBPJ, RAB1A, HIF1A, CHKB, MBP, TICAM1, FANCD2, PKD2, HADHB, SLC6A3, CASP6, IDUA, AKAP13, PDCD5, PDK1, ATP6V1A, CCL18, WRN, ATXN1, MYOD1, DEPTOR, HSP90B1, CYBB, KCNN4, TTBK2, FUCA1, KDM4C, TUBB2A, FKBP1A, SIRT6, PRKAA1, SNX14, S100A1, COL3A1, KDR, BTNL2, TPI1, CASP3, HSF1, IL4, ATG16L1, COL6A3, KRAS, ATF6, CS, SIDT1, LBR, RB1, CGAS, PICALM, OGG1, MT-CO1, PRKCI, HSP90AA1, HAX1, NANOG, CYP1A1, RPS6, CD46, ALDH18A1, FADD, PIM1, ARSA, NEK9, DPYSL5, PIN1, EPO, LRRC25, DUSP1, SPARC, IL10RA, CFL1, NDUFB9, CAMK2D, BCL2, CALB1, RUNX2, PKM, PRKACB, SPTAN1, RET, ATP7A, VAMP2, TLR4, SUFU, APP, PMPCA, DLST, KRT7, LMNB1, PDGFRB, EPG5, HNRNPA1, GNAS, CYP2D6, CAPN3, PTPA, OPA1, RAB7A, LONP1, FHOD3, PPP2CA, HLA-DPB1, ITGA11, TTPA, MT-ND2, PTGS1, HNRNPA2B1, LRRK2, RBCK1, TNNI2, UBQLN1, FANCC, UQCRC1, COL6A1, COX4I1, STBD1, DSC1, OFD1, ROCK2, TP63, SP1, POLR1A, WARS1, EPOR, BCHE, ADRA1A, TSPYL1, PFKFB3, ANK1, PSMD5, LGALS3, WNT5A, COX8A, ESS2, ITGA3, MCU, WIPI2, MLST8, ATG5, GNB1, SPRED1, CXCR4, ITGB1, TYR, TUFM, SMPD1, BMPR2, MLXIPL, TH, CSNK2B, ANK2, IL12B, IKZF1, MIB1, CAVIN1, PRL, MAPK3, TRIM55, AKT1, CASP4, CLEC16A, GLA, FABP1, NLRP6, NPY, CASP2, DARS2, CERS6, MMP1, PEX19, PPP3CB, RUBCNL, AHNAK, CCDC174, ACER2, WIPF1, BCAR1, ARG1, VEGFA, BCR, CSNK2A2, HTR1A, BMP4, CREB1, NOD2, PRIMA1, ECHS1, SOX4, ITGAV, TMEM107, IFI27, TBP, HTR2B, CHD4, CD55, LGALS1, PIK3R3, SH3GLB1, ZNF346, ARAF, PABPC1, AGL, APLN, GRIN1, BECN1, CPT1C, SKP1, CFTR, EIF4G1, VDAC2, CERS5, PLD1, HNRNPU, FLNA, ABHD5, TRIM8, TWNK, GRIN2A, PIK3R1, PDK4, PIKFYVE, SRC, SNRPB, MAP1S, SI, ITGAD, HDAC6, GJB1, BACE1, ANXA2, ESR1, DDB1, ID1, NOP56, ITLN1, CAV1, MPL, NR2C2, SUPT20H, MDM2, RASIP1, MYLK, MYH10, FOXP2, RIPK1, BUB1B, NFIX, MAP2K1, NOX4, CTNNB1, BMP6, TFEB, LMCD1, RRAGC, EIF2B4, HLA-A, CSF2, STK11, CAMKK2, ATXN2, UROD, TGFBI, LIG3, TLR7, AHI1, NFE2L2, ZBTB24, DNAH8, HNRNPH1, CASP1, CRYAA, SKI, OSM, PRKCZ, GBE1, ATG10, STK4, NPR3, OGT, YWHAQ, STING1, FOXK2, MRTFA, IGF1, CHUK, UCP1, BCS1L, COL18A1, CAPN1, BMP2, WDFY3, WDR45B, C1QBP, UQCRQ, S100B, GSK3A, DDX17, RELA, TTF2, SIGMAR1, LGALS4, CREBBP, INS, SDC1, PDE3B, EVA1A, DCAF8, TOLLIP, RAB3GAP2, SH3BP4, APOD, ATF2, FGFR2, KIF20A, CELF2, MYH2, ARF1, PF4, NR1H2, RND3, CDH1, SRRT, DAP, AGT, GSN, CAMK2A, ITGA9, CAV2, APLNR, GLI1, RAI14, SLC25A1, TWIST1, JUND, TRAPPC11, FBP1, GDF15, PTEN, SSB, IGFBP3, LARS1, SHH, NRAS, TSR2, ICAM1, ATP6V1E1, CXCR3, CA3, CHST3, CTBP1, NEXN, MPP2, HADHA, DUSP19, SPRED2, PHB1, BRD4, ABCB1, SORBS2, KIT, RIPK2, RB1CC1, EIF4EBP1, FBXL4, VCP, C3, SLC25A4, CD83, TFAP2B, IGF2R, ESR2, HSPB1, TFAP2A, CD2AP, RIPK3, IL23R, PLAGL1, MAPKAPK2, NUP155, SBDS, TRPC1, VEGFC, HSD17B10, LEMD2, VHL, MAVS, IGF1R, ACHE, TLN1, ADAMTS7, PC, TNFSF11, HBA1, MCL1, KAT8, SOCS3, BMI1, MT-CO2, AKT2, IFT88, CDKN3, XBP1, GAS1, MTOR, CAT, BNIP3, KEAP1, CASK, CDK5, ITGAM, WNT1, AGER, TRRAP, GRIK2, CP, IRS1, GRIN2B, MIF, PDE4A, PRKAR1B, DIABLO, CDKN1C, CASP8, LRP8, TBK1, RPS6KA1, SPHK1, MFN2, SPAG5, PPP1CA, RPL27, G6PD, PINK1, HSPA9, IRS2, DLD, MAT2A, KAT5, S100A9, DVL1, M6PR, ATN1, ITM2B, PRKG1, CD40LG, SOX2, SMAD4, LEP, PSMA1, TBL2, DERL1, SIRT2, ENG, MRE11, NOTCH1, MMP14, PRKAG2, RAD50, PEX13, ARG2, TXNL4A, THBS1, TRAF6, IFNAR1, MAP3K7, APC, FMR1, IL2RB, GABARAPL1, SPP1, SLC37A4, APOB, GBA1, EIF2S1, NPM1, KDM1A, CXCL8, CACNA1A, PRKACG, TNF, DPF3, OBSL1, MLH1, CCR5, VCAM1, TPM1, TFRC, LZTR1, RPL5, CEP41, GLI3, HPSE, RFWD3, ATP2A3, SMC1A, HDAC5, NPEPPS, HDAC4, CLCN3, CASP5, YY1, CYBA, PRKCE, ATG13, RACK1, ARCN1, PTX3, ADPRH, MRPS22, ANGPT2, UFD1, CDK1, CDC25C, STH, SLC1A2, BRAF, MAPK10, EGF, DVL2, NGFR, NOS1, PKD1, TRAF3, ITPKC, HBB, LPA, FLT1, DMD, SLC22A4, XK, MYOF, TRPC6, ATG2A, SGK1, ERN1, SPTLC1, COX15, NEK1, CNBP, TNC, EEF2, TECPR2, IL5, ATXN3, SERPINA4, IL33R, BCL2L11, SIK1, UBQLN4, TRAP1, GDAP1, IL10, PDPK1, MRRF, CCT7, FXN, TNFRSF1A, RPS5, MMP2, NPC1, DACT1, PPARG, MYCN, APEX1, LEPR, GYS1, SMAD3, LRP2, ATG9B, CTSL, TRPM2, FANCI, FYN, ATP2B3, AVP, ENO1, HSPB2, FBXO22, UBR1, EMD, PRKAR1A, ATG3, DLG4, RAC1, GNE, SMAD2, FASLG, CDC42, RHOB, PTPN22, SCO1, CCR6, BAK1, FEN1, DYNLL1, AHSG, TRIM22, ATP5PF, IAPP, SNTB2, NDUFA13, UBE2A, AMER1, STK3, IFNG, RRAS2, MFN1, NFKB1, TUBA1B, RAB1B, DVL3, APAF1, IFNA1, KIF5B, TGFB2, MAOB, VWF, ADORA2A, SOD3, ANXA5, TRPM3, MCOLN1, EPAS1, ACTB, MYOM1, DHCR24, JPH3, CASP10, PIK3C2A, DAXX, CXCL12, TRIP4, CD36, ACTG1, HADH, CH25H, PRKAR2A, TSPO, USF1, ERCC6, PPP1CB, CYCS, ITGA1, PKP3, DNAJB1, KLF4, ADAM17, SNX10, SNCA, PRPF8, ATG14, XIRP2, CDK9, DDIT3, ATF4, SOAT1, S100A4, DNMT3A, TIGAR, MTR, CDK5RAP2, PHGDH, STIM1, H4C1, PHYHIP, MTDH, TOMM20, MET, THBS4, KISS1, ITGA8, NRF1, ARNT, BCL2L1, COX6B1, PCNT, RPS19, HSPB6, COMT, TRIM16, MAP1B, JAK1, EPHB2, SUMF1, IGBP1, BSCL2, SMARCA4, HSPB7, CD79A, TGFB1, RAB3A, HSPG2, GARS1, PRKCA, SVIP, PLEC, TARDBP, CYP3A4, SIRT1, PARK7, SEMA3A, RAC3, TLR8, EEF1A1, FBLN5, ITGA6, GRIA1, NDUFAF1, IL13, BDNF, KCNIP1, TET2, TSC2, APOH, HLA-B, GJA1, PRKAB1, CKB, SKP2, GHRL, GLRX, CD40, ENO2, TRPC3, PSEN2, PFKFB2, MYOCD, MAPK8, PLCB1, TRPM7, CALM2, LMO7, TRIM21, CALCOCO2, MAP3K1, CCND1, TRAF2, ETFA, TM2D1, TM2D3, SDHA, FGF2, RAB3GAP1, CHEK2, GPC1, ABL1, CTSB, MMP13, ATG4C, KCNB1, IL15, EEF2K, PRKACA, ZWINT, MMP9, APTX, HTR2A, ASPH, ATP12A, NR3C2, ADD1, NEDD4, VPS33A, JUN, PIK3CA, ADAM12, IL6R, CASP7, NBR1, DGUOK, GSK3B, UBE3B, MYD88, BAD, SERPINE2, PPIF, HMOX1, IGFBP7, ABCA1, ARRB1, ALDH2, TP53, ERCC2, CTSK, NAMPT, RUBCN, PACS2, ATP1A1, PDYN, PAK1, ITGA2B, PCMT1, SOBP, RSPH4A, TREM1, MYOG, SMN2, UBC, SRPK3, MYH9, IFI16, PMP22, ATP6AP2, WNT3A, COL1A1, POU5F1, IL2, SLC29A3, QDPR, CCL11, PSAP, PDCD4, RELN, VIPAS39, FRMD4A, IL33, RPL35, HSPE1, TRIP13
Column: datasheet2.xlsx-Sheet1-MYH7
Caption: Click here for additional data file

Paper: PMC7952439
